Paper: PMC9822106 (part 12 of 178)
Source: Rummagene, which extracts columns of genes from supplementary tables. Genes are given as human symbols even where the study used another organism, and not in the table's order.

Column: pcbi.1010761.s009.xlsx-Endo_GEMs-V1183
Genes (27): CLEC11A, RASSF3, CACNB1, SBNO1, ZNF431, ZNF253, NRDE2, NPHP3, KIF5C, SKIC2, MIDN, ARK2N, CXCR2, MTMR6, PANK2, FAM53C, TRPS1, ZNF44, GPATCH2L, RGS2, GPAT4, SCO2, ZKSCAN8, PTPN9, FOXK1, ALG12, ANTXR2

Column: pcbi.1010761.s009.xlsx-Endo_GEMs-V1184
Genes (26): AMT, ZNF181, ZNF84, E2F3, UNK, ETV2, PTCD3, SYT11, KMT2C, ZNF793, WDR73, TMEM88, PARP16, NR1D2, DIDO1, CLCN7, TUBGCP2, SLCO2A1, ADGRG5, SENP1, XKR8, KIF2A, IGFLR1, CSGALNACT2, PLEKHG3, ESYT2

Column: pcbi.1010761.s009.xlsx-Endo_GEMs-V1185
Genes (25): LLGL2, SFRP1, MESP1, ATP11B, TCIM, CPSF7, URGCP, ZNF224, UPF3B, NDRG2, USP11, UNKL, MAP3K10, UPP1, PHACTR1, NLRC5, GPHRB, TRAPPC10, APOA1, DYNC2I1, DLG1, CNNM3, LYRM9, TRIM5, ALOX5

Column: pcbi.1010761.s009.xlsx-Endo_GEMs-V1186
Genes (28): SZT2, FBXO44, TRMT1, CLMN, U2AF1L4, ZNF770, CUTC, SLC36A1, SERPINB9, BMP2K, RUBCNL, PUS7L, PRPF39, POU3F1, ZNF780A, CXCL8, ATXN7L1, TMEM63A, RHBDF2, MAP2K6, CEACAM21, ZIK1, RBM43, ARAP3, ARMC8, MCM5, MAGEE1, DNHD1

Column: pcbi.1010761.s009.xlsx-Endo_GEMs-V1187
Genes (25): RNF216, GABARAP, ZNF180, ZBTB21, CORO7, MIGA1, ING1, FLOT2, ZNF347, MEPCE, COXFA4L3, S100A4, ASXL2, TMEM120B, PI16, SPATA20, ENTPD4, FBXO34, USP47, RECK, NAIP, HAS1, NUP50, FAM78A, NCKAP5L

Column: pcbi.1010761.s009.xlsx-Endo_GEMs-V1188
Genes (24): HMOX1, VWA5A, PTCD3, PHF12, SGMS1, PTGR3, MYLIP, TAOK2, NKRF, THEM4, HARBI1, SLC49A3, SRGAP3, TAF3, STK11, XKR8, SF3A2, PTPRS, EXOC8, PRKAB2, STYX, CLSTN3, ZSCAN26, DCAF5

Column: pcbi.1010761.s009.xlsx-Endo_GEMs-V1189
Genes (26): AKR1C2, SERPINB8, ALS2, TYW5, NEXN, EDRF1, SERF1A, C5AR2, PTER, FSCN1, ZNF143, PLXNB2, OTUD5, KLF5, CPNE8, DIS3, PCOLCE2, SRRT, LTN1, DDIT4, BAG3, RREB1, WDR59, PAXIP1, TMEM164, RNF19B

Column: pcbi.1010761.s009.xlsx-Endo_GEMs-V1190
Genes (27): XYLT2, KRABD2, LRRC7, MLH3, H6PD, EPCAM, GRIPAP1, PBXIP1, SLC35A3, UBE3D, CLN8, HEATR5B, SETD6, S100A9, SIRPA, KMT2B, GZMH, OXSR1, POGK, MMP11, ZNF517, BRF1, STRADB, WDR48, PCYT1A, MBTPS1, RFX2

Column: pcbi.1010761.s009.xlsx-Endo_GEMs-V1191
Genes (24): TRAK2, CTCF, EPS15L1, STK24, STX12, MED29, AGPAT3, FLT4, CNOT11, GDAP2, D2HGDH, STXBP4, STAT5B, CDK11A, ANKRD36, ARHGAP12, ZNF775, PROB1, MIIP, SLC9A8, ITGA5, LRCH3, CLEC16A, ARHGEF15

Column: pcbi.1010761.s009.xlsx-Endo_GEMs-V1192
Genes (28): FUT7, WWP2, TBC1D19, VPS13D, EXOC1, RAB27A, DENND6A, SPIN4, SKIC2, TIPARP, CHORDC1, ETV3, CCAR2, DGKE, HES4, PPP2R5A, ANAPC1, TCFL5, ZMYND8, YLPM1, CYP3A5, SP4, DIS3, NPC2, UFL1, MTMR1, GTPBP1, FBXO48

Column: pcbi.1010761.s009.xlsx-Endo_GEMs-V1193
Genes (25): RXRB, ZNF2, MEF2D, ZFP30, ZNF628, IGFBP5, ARL8A, UVRAG, SENP1, EDEM3, SEC23IP, DGCR8, DLG1, PER1, ORMDL3, SDC4, KLHL9, VCPIP1, NCAM1, CXCL9, KIF22, CCNT2, UAP1, CEP350, EIF5AL1

Column: pcbi.1010761.s009.xlsx-Endo_GEMs-V1194
Genes (27): MCTP1, DHX57, BCAS3, TBCCD1, STXBP4, ARL5B, PRKRIP1, CLASP1, C15orf40, SHROOM1, NAP1L2, SEC23IP, PCMTD2, ARHGAP26, SLCO3A1, PUM2, ATXN2L, APOBEC3D, EFR3A, SLC8A1, ACSS2, ZNF440, RXRA, NSUN5, DAGLB, MRE11, KIAA1143

Column: pcbi.1010761.s009.xlsx-Endo_GEMs-V1195
Genes (25): ZNF319, TRIM13, ANGEL2, CPNE8, RINL, TAGLN, ITGAM, ANKRD55, USP35, ARMC5, TMEM182, ARID3A, PCMTD2, UGGT1, ZNF559, HMG20A, ZNF18, CDK5RAP1, ALDH5A1, HES4, CIITA, C2orf76, MLLT3, BEST1, PCIF1

Column: pcbi.1010761.s009.xlsx-Endo_GEMs-V1196
Genes (27): SULT1B1, PRIMPOL, BACH1, SNX27, FAM8A1, GGA3, PHC1, ZNF891, CSAD, SNX29, IRAK4, ZNF830, FAS, ATXN7, CES2, UAP1, RAPGEF2, TMEM80, PDGFRL, EPHA4, CDYL2, UFL1, UBR2, ZNF263, ZNF318, ZBTB1, HECA

Column: pcbi.1010761.s009.xlsx-Endo_GEMs-V1197
Genes (26): DSTYK, TYK2, ABCA1, MED16, SH3BGRL2, MAP3K7, DENND1B, RPRD1A, SORL1, AP5M1, P4HTM, RAB2B, DCP1A, MLH3, SIRT1, LTB4R, RALGPS2, EBI3, RFX1, NBPF11, DZIP3, FBRS, AKR1B10, MUC1, HUS1, MOB1B

Column: pcbi.1010761.s009.xlsx-Endo_GEMs-V1198
Genes (27): ZNF845, DRC12, SMARCC2, MMRN2, PPP1R16B, STAM, MFAP5, NUP160, IGSF22, ADAT1, CBX4, ABHD15, WWP2, TOP3B, PPP2R5A, MED15, ATP6V1B2, E2F3, STXBP2, NKD2, RAD51B, ARMC8, PPM1K, BLTP3A, PAGE2, HMOX1, WRN

Column: pcbi.1010761.s009.xlsx-Endo_GEMs-V1199
Genes (26): TTF1, CHM, MLLT10, SGMS1, WWTR1, CDK19, CNBD2, PDE9A, RAB31, ZBTB41, TNFAIP6, SMAD3, C11orf21, CBR4, F8A1, CTC1, SIPA1L3, ZNF354B, VPS50, DHX40, SLC43A1, UBE3D, YTHDC2, ARL4C, TLR5, BTN3A3

Column: pcbi.1010761.s009.xlsx-Endo_GEMs-V1200
Genes (25): CMTR2, TSGA10, MTMR12, IFIT3, RASD1, DYNC2I1, STN1, OCLN, TAF8, ZCCHC24, SQLE, RP9, RPS6KC1, NUP214, MRNIP, CNBD2, MAN2B2, ERAP1, C3orf62, KLHL27, PTCH1, PCLAF, ZNF480, MYO15B, DIPK2A

Column: pcbi.1010761.s009.xlsx-Endo_GEMs-V1201
Genes (26): NPIPA1, TRPV2, FBLN1, AVL9, SMARCA2, ESF1, ZNF597, MIDEAS, SERF1A, SGMS1, COQ10A, NOL9, GGA2, SLC25A53, DNAAF9, MLKL, CIITA, ZNF786, KLHL9, NADSYN1, NFAM1, EHMT1, GCLM, S100A14, TBC1D14, TPP2

Column: pcbi.1010761.s009.xlsx-Endo_GEMs-V1202
Genes (23): DRAM1, KCNJ8, NCBP3, ZMYND11, VPS53, ZNF688, GARIN2, PELI3, RC3H1, STAG1, PTTG1, ITCH, LPCAT2, OGFRL1, POLRMT, TMEM131, ODAD3, KLHL2, MYO6, ANKRD42, U2AF1L4, PPP1R12C, APOM

Column: pcbi.1010761.s009.xlsx-Endo_GEMs-V1203
Genes (26): RBMXL1, RUBCNL, GZMB, ARHGAP35, MAVS, KDM6B, BTN3A1, PDGFB, ARID2, KYAT1, TXNDC16, MIDEAS, NLRC5, FAM76B, ZNF385D, HECA, PAQR7, NUAK2, DYSF, ATP2B4, ANKRD13A, CDK6, BOD1L1, MYCT1, TGFBR3, XAB2

Column: pcbi.1010761.s009.xlsx-Endo_GEMs-V1204
Genes (24): GFOD1, ZMYM6, TNS2, ADA2, TMEM107, ARIH2, TMLHE, TAOK1, SPATA2L, SYS1, PATZ1, ERCC6L2, ZNF429, TTC7A, TUBB2A, ZNF280C, VPS18, SQLE, NVL, LRRC14, DAPK2, CDK13, FABP3, SLC7A6

Column: pcbi.1010761.s009.xlsx-Endo_GEMs-V1205
Genes (28): ITGB2, ZNF765, POFUT4, PREX1, C1orf56, MNMIP1, PLBD1, NBPF14, AP1G1, CNPPD1, RHOU, HPS1, APPL1, CNBD2, ZMIZ1, BRF1, TXNIP, SERPINB9, MAST3, ST3GAL6, STAT2, HAUS3, SLC38A9, LIPE, ZNF212, KLHL18, TYW5, KBTBD11

Column: pcbi.1010761.s009.xlsx-Endo_GEMs-V1206
Genes (25): ZFX, RESF1, ARMC2, DOCK10, MYB, SLC15A4, SETX, GPR146, NUDT17, DENND10, ZNF638, NNT, KLHL6, GTF2IRD2, PRMT2IP, CREBBP, MSH3, EED, C3orf62, MCRIP2, CHSY1, GGA3, MTA2, HERC2, ITFG2

Column: pcbi.1010761.s009.xlsx-Endo_GEMs-V1207
Genes (26): PARP10, DMKN, UBE2Q1, RNF103, HELQ, CCDC28A, IGIP, SNX29, MIS18BP1, MTMR3, RIN2, NPC1, ZBTB43, PAPOLG, VILL, TNRC6C, FKRP, ZNF276, TRIM8, CENPM, ZNF839, PPP1R3B, TAB2, PPP1R35, RAB3GAP1, CDYL2

Column: pcbi.1010761.s009.xlsx-Endo_GEMs-V1208
Genes (22): ATP2B4, TSPAN2, NR4A1, FAM78A, ZSCAN12, CBLB, CCDC82, ACBD4, POMC, P4HA1, STAB1, SLC16A10, PLPP5, WDR54, TBX1, RBM26, IREB2, RBM12, ATF2, SSBP2, ZBTB25, DIP2B

Column: pcbi.1010761.s009.xlsx-Endo_GEMs-V1209
Genes (29): EPB41, TMEM161B, SIMC1, RNASEK, ALKBH6, CXXC1, ARNT, ZKSCAN2, EFR3A, PURB, ZBTB26, NIN, GGA2, ZNF180, ZNF280B, STAG3, PGF, ELMO2, TRIM8, EEF1G, ANKRA2, HAUS2, LRIF1, SNX10, TSC2, INAFM2, TDRD9, S100A14, IL13RA2

Column: pcbi.1010761.s009.xlsx-Endo_GEMs-V1210
Genes (27): AKAP10, SIPA1L3, HERC4, VPS37B, RND3, STX3, FAM174B, NCAM1, ADGRL4, PSPC1, TLK1, CNEP1R1, CRY1, TBK1, TCEANC2, VIRMA, MAGEH1, PRMT2IP, PIEZO1, MBOAT1, VCPIP1, TNFRSF25, SPATA33, ARK2C, LSM14B, SAMD9L, SUZ12

Column: pcbi.1010761.s009.xlsx-Endo_GEMs-V1211
Genes (25): PRKAA1, HOOK3, APOM, CCP110, TMEM33, TNFRSF21, TTLL4, KDM7A, IL17RA, TMEM164, STRN3, MAP2K6, ZNF764, EXOC3, GRAMD4, SENP6, HMOX1, PTPRG, SPINT2, CYB5R1, CUL4A, TTC7A, CLK4, H1-4, SLC2A6

Column: pcbi.1010761.s009.xlsx-Endo_GEMs-V1212
Genes (26): NAP1L3, CARF, SLC25A26, DUOX1, JUP, EPB41L3, ATXN1, NAP1L5, PUM2, ZNF829, KBTBD11, AMT, PITX1, NKRF, ZNF770, PRRC2B, ARHGEF15, TNPO3, HDIP1, SFT2D2, UGGT1, PROCA1, DIS3, YBEY, FAM53B, PURA

Column: pcbi.1010761.s009.xlsx-Endo_GEMs-V1213
Genes (24): SLC20A1, PLCG2, NREP, LPAR6, ATMIN, TCF7, PLCG1, TNFAIP2, MEMO1, ZNF354B, MAP7D3, P2RY11, ING1, XPC, BBC3, GZF1, ETFDH, ZNF875, HERC3, UIMC1, SCX, TNFRSF9, TNK2, AGA

Column: pcbi.1010761.s009.xlsx-Endo_GEMs-V1214
Genes (28): PLB1, RFNG, YTHDC2, ZBTB44, VPS50, RORA, CC2D1A, EPG5, TRIM13, COL5A3, ZBTB48, TMEM71, PHF8, ARL8B, RGPD5, ZNF248, ZSWIM6, MICAL1, UIMC1, CREM, MYH11, TASOR, CD68, PIK3C2A, DERL3, SLFN12, ASGR1, HOXB2

Column: pcbi.1010761.s009.xlsx-Endo_GEMs-V1215
Genes (27): RAD9A, SCPEP1, FGFR1, SARDH, ZNF142, ALDOC, FBF1, ENPP4, LRRC8C, SETD6, S100P, RCN3, RBM12, ATP10D, CCL4, ELK4, SYNJ2BP, C2CD3, IQCB1, MMP7, PRR5, FST, B3GNT2, CCDC174, RGP1, TRAPPC10, TYW1B

Column: pcbi.1010761.s009.xlsx-Endo_GEMs-V1216
Genes (25): NBL1, CRYZL1, ZNF331, RAMP2, DGKE, ERO1A, THEM4, STC2, SOAT1, RFXAP, MAML3, STIM2, RBM33, FAM221A, NPAT, COG5, ERO1B, SETD1A, NIN, BCO2, CATSPERG, PHC1, ZNF493, GATA3, PLCB1

Column: pcbi.1010761.s009.xlsx-Endo_GEMs-V1217
Genes (27): SLC35E1, UXS1, ARHGEF37, GBP3, SRGAP3, ZNF296, KIF20B, KDM4B, DMTF1, KIAA2013, TARS3, RFX1, ST3GAL2, PPOX, CIITA, GLMN, LMNB1, EGLN1, CCL28, SEC24B, FUT8, MCOLN1, CCNK, VWA5A, STIM1, ANO9, UBR1

Column: pcbi.1010761.s009.xlsx-Endo_GEMs-V1218
Genes (26): FRMD3, KRABD2, BOD1L1, ATOSA, HACE1, CARF, ZNF800, RAPGEF1, BMAL1, FURIN, SNX30, ADM, STK38, DENND6A, SESN1, OBI1, MTMR9, SLC25A36, GGA3, LMCD1, ZNF557, COL3A1, DOCK11, NEK4, ZNF830, ZNF836

Column: pcbi.1010761.s009.xlsx-Endo_GEMs-V1219
Genes (28): CHN1, MAVS, RAB29, LRP1, SPATA13, SLC33A1, MVB12B, FRMD4A, F8A3, PDLIM3, ZDHHC1, ATP6V1B2, KLF12, ZNF217, SATB1, METRNL, CWC22, ZAP70, ST3GAL2, TBKBP1, CTCF, MRPL10, GPR146, MTFP1, MTMR1, DPF2, NAGA, GOLGB1

Column: pcbi.1010761.s009.xlsx-Endo_GEMs-V1220
Genes (27): TCIM, MCM3AP, PHF6, IQCB1, CLOCK, INO80B, SIN3A, ZNF549, ZSWIM8, SLC39A8, NGLY1, USE1, CENATAC, MEPCE, ZNF354B, ZNF417, CHUK, PIP, PTP4A3, TMEM41B, ITGB4, RRM2B, KLHL27, ZNF577, NCOA4, PMAIP1, METTL15

Column: pcbi.1010761.s009.xlsx-Endo_GEMs-V1221
Genes (24): CEP350, TPK1, NIPBL, MED15, RBM10, RPA4, H2BC15, SLC35E3, ZNF680, KLK11, DYNLT2, B3GAT2, ADCY7, CD70, BAG3, SARDH, FHIP2A, SPIN2B, TBC1D15, GRB10, SIK3, IFITM3, HPS1, PRR4

Column: pcbi.1010761.s009.xlsx-Endo_GEMs-V1222
Genes (22): FUT4, ZBED4, SLF2, CREBBP, PUS7L, AP5M1, LCORL, DCP1A, ZNF84, ST6GAL1, TP53INP1, CNEP1R1, ZNF234, PIDD1, TAL1, SERAC1, H4C3, HGS, PPP1R9B, ARID2, SDC2, SERPINB9

Column: pcbi.1010761.s009.xlsx-Endo_GEMs-V1223
Genes (26): RAD17, TNFRSF10A, CWF19L2, RBM12B, GLCCI1, MB, EPAS1, TSC2, PRR14, PDE6G, IL11RA, ZNF16, SFXN3, PGF, SPIDR, TARS3, CBX4, IKZF5, MED17, C18orf32, PIGB, DBF4, ZNF347, SOCS5, ZNF814, MMP17

Column: pcbi.1010761.s009.xlsx-Endo_GEMs-V1224
Genes (26): FBLN5, RBM10, VIM, JAG1, PIK3CB, GPAT4, YPEL1, ITPKB, PTPN9, ACSM3, S100P, ZSWIM4, IRF5, MSL1, COL5A1, FOXK2, SETD7, SF3A1, ATXN1, CAMK2D, DENND1A, TRAF6, RBM41, EPHA1, LTA, DEPDC5

Column: pcbi.1010761.s009.xlsx-Endo_GEMs-V1225
Genes (24): FBXO3, CFH, PDK3, C2orf69, AASDH, TAF3, RNF113A, THEM4, EBI3, SNAI1, SDCBP2, ZNF700, LYVE1, FBXO34, GPATCH2L, NPHP3, DENND4A, MAVS, TMEM158, PRSS27, SLC16A7, C9orf72, ZNF451, MMGT1

Column: pcbi.1010761.s009.xlsx-Endo_GEMs-V1226
Genes (26): NKAPD1, SNX27, DMTF1, RABEP2, WDR7, TENT4A, MID1IP1, ZNF518B, ITPK1, VHL, NOL4L, ERN1, ACAA2, LRRC8C, HBA2, SLC25A40, BLTP1, NREP, KCTD2, CCDC32, PHACTR1, CEP250, ERMP1, RAD9A, PIAS3, NEDD1

Column: pcbi.1010761.s009.xlsx-Endo_GEMs-V1227
Genes (24): ZNF280C, AMFR, DUSP14, ZC3H4, NOMO3, C17orf67, SF3B3, KLF10, LMNA, SEC24A, MRPS31, CLCN5, WIPF2, NBPF12, CES2, PERP, DNASE1, KPNA6, COA6, LETM2, IL18R1, CACNA2D4, TCHP, RPP21

Column: pcbi.1010761.s009.xlsx-Endo_GEMs-V1228
Genes (25): ZNF628, SIK3, CAPG, SFT2D2, TBCCD1, SUZ12, RNF6, ARHGAP26, GSAP, AGK, PAQR7, TAL1, TFE3, ZNF493, SYTL2, RSAD2, NPLOC4, AP4B1, IFI30, CHM, NFATC2IP, ITGAE, FBXW8, ARID3A, RIN2

Column: pcbi.1010761.s009.xlsx-Endo_GEMs-V1229
Genes (27): MTUS1, ZNF441, FILIP1, KLK6, PLAC9, SLMAP, MED23, CCR10, RAB3GAP2, GNL3L, FAM91A1, LILRB1, BACH1, ATG2A, CCDC159, IPO8, ELMO1, TUBE1, PCIF1, RAD51B, ARMC5, EBF1, ASNS, MOB1B, C1orf174, FMR1, MT1G

Column: pcbi.1010761.s009.xlsx-Endo_GEMs-V1230
Genes (25): NKRF, SETD6, ARK2N, GUCY1A1, RBP1, AEBP2, ZNF33A, VPS39, IP6K1, GMEB2, IL11RA, KDM4C, CRLF3, GDAP2, FBXO11, TRERF1, MBOAT7, ZNF628, SEC31B, SNX13, RABEP2, CBX4, CCDC180, DUSP18, MMP17

Column: pcbi.1010761.s009.xlsx-Endo_GEMs-V1231
Genes (25): TRIM52, LPIN2, RRP12, RNF24, DUSP10, WWP2, CTSK, ZNF345, CDH23, ZNF107, PPIP5K2, ASB8, USP7, TASOR2, LYSMD3, TDRD7, CDA, PTAR1, ATR, ZNF559, LDLRAD4, LILRB1, LAMC2, PPIC, ARMC5

Column: pcbi.1010761.s009.xlsx-Endo_GEMs-V1232
Genes (23): JOSD1, MTMR1, GALT, FDXACB1, VPS26B, FAABTP, ITCH, ZNF606, H6PD, C3orf38, LIMK1, ZKSCAN2, SUPT20H, OAF, THAP7, RCOR1, HERC3, KIAA0825, NAIP, TAF13, TSPAN13, ACTB, SERPINB2

Column: pcbi.1010761.s009.xlsx-Endo_GEMs-V1233
Genes (24): MEPCE, ZNF587, RPUSD2, ARMCX4, RCBTB2, ZNF335, ERO1A, SFT2D2, VPS53, EPHA2, METTL8, YTHDC2, MDFIC, HSPA2, ZNF836, SOS1, CMPK2, SLC71A2, UNKL, CDK17, ENGASE, ZNF786, USP53, KRI1

Column: pcbi.1010761.s009.xlsx-Endo_GEMs-V1234
Genes (28): GPS2, DCUN1D1, GFOD1, PAXBP1, STX3, LRRC27, POGZ, HAVCR2, PLAT, CYB5R5, FBXW8, ZNF92, NKD2, SLC18B1, CHN1, TRAFD1, RALGAPA1, ORMDL3, FCMR, LRRC8B, CDKN2A, SGSM2, HEATR3, HCFC1, SLMAP, ZNF304, HIPK1, SLC38A9

Column: pcbi.1010761.s009.xlsx-Endo_GEMs-V1235
Genes (28): SUCO, STARD4, SLC30A4, ATP13A3, KLHL21, ZFX, KIDINS220, ZCCHC7, LY96, SFSWAP, WAPL, JAZF1, ST8SIA4, VPS13A, HOXB3, LENG8, YTHDF1, APCDD1, METTL15, LHPP, ERMAP, CLDN5, PPIL2, ZNF276, CCL3L3, ABCB4, LPCAT1, PIF1

Column: pcbi.1010761.s009.xlsx-Endo_GEMs-V1236
Genes (26): QRSL1, ZBTB34, ZNF148, TBL1X, ARRDC2, LTN1, TNKS2, DSTYK, NUP214, TNKS, CEP78, C2CD4B, UVSSA, LMCD1, PRKAR2A, SCAMP1, NBPF9, XPO4, PDLIM3, AFF1, EIF3C, RGS2, ANKRA2, SLC37A3, NGLY1, ENO2

Column: pcbi.1010761.s009.xlsx-Endo_GEMs-V1237
Genes (25): SHC1, POFUT4, ZNF549, USP24, RASSF3, MEST, ARAP3, KIAA0586, TNFRSF13B, EPC2, TOR4A, GDPD5, UGDH, MCM5, NF1, JDP2, AGO2, ARB2A, NNT, ITPR1, HIVEP2, HBEGF, BEX4, UBR4, CNOT11

Column: pcbi.1010761.s009.xlsx-Endo_GEMs-V1238
Genes (23): BATF, GNGT2, RC3H1, ZNF345, APC, CRACR2A, NICN1, CALCRL, ATP11B, SACM1L, NEU1, MAPK11, AKAP17A, FN1, EGR1, YLPM1, CYP2R1, SMNDC1, ARHGEF15, SNAI1, RIPK2, TOR1AIP1, GNB4

Column: pcbi.1010761.s009.xlsx-Endo_GEMs-V1239
Genes (28): ZZEF1, NCOA2, ULK3, SDC1, PHF21A, MAPK11, RBM22, VPS52, FGFBP3, PHKG2, SERTAD2, HSPA2, ATP6V1A, GPALPP1, RASSF3, CCNA2, PAXIP1, PLPPR2, XRCC4, NBPF19, SUGCT, ZBTB35, DENND2C, PDLIM4, UBXN2B, PDGFA, ZNF397, TCF7

Column: pcbi.1010761.s009.xlsx-Endo_GEMs-V1240
Genes (27): MEST, KRT15, PDS5A, SLC35E2B, NFKBIB, MAVS, AARSD1, MAFB, FIG4, RBM45, MRE11, TRIM11, SARM1, CLCN6, MAN2A1, CHSY1, GPM6B, CIART, OAS1, VTI1A, CCDC88A, MAP2K7, JADE2, ZRANB1, FAM53B, GXYLT1, LPAR5

Column: pcbi.1010761.s009.xlsx-Endo_GEMs-V1241
Genes (28): STAC3, MTREX, URI1, FNIP2, RRAGD, LPCAT4, FMR1, LEMD3, ATF2, RNGTT, NCOA6, COX7A1, MT1X, ARB2A, CEBPA, HMG20A, TNFSF12, ZFC3H1, NPC1, POLD4, OASL, HPS4, VCPIP1, C12orf76, C1orf174, AHCYL2, DAPK2, TOM1

Column: pcbi.1010761.s009.xlsx-Endo_GEMs-V1242
Genes (23): ADAM19, IPO8, HOPX, CATSPER1, IKZF4, PSME4, ZNF615, ZMAT3, IGFBP2, PRKAB2, TRIM4, KAT6B, PRG4, RAB29, H2BC21, TSC1, MEF2D, MON2, TAPBPL, ZNF738, GGA3, CSTA, ZNF514

Column: pcbi.1010761.s009.xlsx-Endo_GEMs-V1243
Genes (26): IP6K1, MAVS, TBCCD1, NUMA1, PHF3, AMN1, TENT4B, MSL2, CCL4, ZNF836, DENND1B, IL1RN, PIP5K1B, DYNLL2, EGLN3, RASSF7, GCC1, CMIP, TNFSF4, C1S, WDR89, TRIM13, NR2C2, FKBP11, ETV1, STXBP4

Column: pcbi.1010761.s009.xlsx-Endo_GEMs-V1244
Genes (26): TYW1B, GPR68, ZNF761, ANAPC1, EDEM3, EGLN1, B3GNT2, MBD2, SUSD6, GNG11, ZNF615, TENT5C, NCKAP5L, SLC16A11, AMPD3, HSPH1, PDIK1L, GNG7, CEP57, RASD1, ZNF600, LYN, GABARAPL1, NF1, APAF1, GNGT2

Column: pcbi.1010761.s009.xlsx-Endo_GEMs-V1245
Genes (28): CEP135, AMY2B, NCOA2, ABHD5, ITFG1, MMP7, WIPF2, MIIP, VPS13D, KLHL6, SGSH, LRRC8C, SESN1, CTC1, DGCR2, STRBP, TBC1D10B, GTF2H2C, MEI1, INSR, ETFBKMT, ACKR1, ARPIN, ZNF836, ZNF524, HMGB2, COX18, ZFX

Column: pcbi.1010761.s009.xlsx-Endo_GEMs-V1246
Genes (27): EGR3, VPS13D, MICAL2, KANSL2, NRF1, ITM2C, RNF168, NEIL1, MAP4K5, NUDT16, HSPA1B, SRF, GALNT7, SFMBT2, MCM3AP, TMEM131, PELI3, AP3M2, ARMC8, APOD, ACOX1, ZNF527, APC, IL13RA1, PPP3R1, NXF1, PDE6G

Column: pcbi.1010761.s009.xlsx-Endo_GEMs-V1247
Genes (26): C2orf42, ZNF382, MFHAS1, CDKN1C, CHORDC1, GOLGA8B, C6orf47, SEC23IP, MAN1C1, AZI2, KCTD13, KIAA2013, NFX1, GNL3L, WDR73, LHPP, SMG6, TRANK1, COQ10A, RHOV, SIRT1, ZNF395, KANSL3, MAP4K5, PI4KB, ZNF100

Column: pcbi.1010761.s009.xlsx-Endo_GEMs-V1248
Genes (27): FBLN7, LATS1, MEMO1, ANGEL2, B4GALT1, KLF12, CCDC144A, TMLHE, MKNK2, ZNG1E, JAK3, NGLY1, AP1AR, PPM1D, MAP2K4, SBF1, MDFIC, NKD2, BTN2A1, SACM1L, ST8SIA4, RRAGB, TMEM120B, TTL, SLC35E2B, KMT2C, FOXJ3

Column: pcbi.1010761.s009.xlsx-Endo_GEMs-V1249
Genes (26): ZCWPW1, FHIP2B, SACM1L, MYL11, GATD3, ADGRF5, ZNF385A, USP24, RBM14, COL3A1, ANKRD36C, TENT4A, KLHDC4, ARK2C, ACYP2, CTDP1, HNMT, NEDD1, EFEMP1, LTN1, CMPK2, TMEM167B, SEL1L, RALGPS2, OSBPL7, MRNIP

Column: pcbi.1010761.s009.xlsx-Endo_GEMs-V1250
Genes (25): YTHDF1, TRIQK, DCAF15, STK39, MTF1, RHOT1, FBXO28, HS3ST1, TRIM21, ARID3A, ARHGEF11, DHX37, WARS1, CYP2R1, TNFRSF1B, OTUD5, URI1, DDHD1, RGS14, CAV2, IRF9, GMIP, FGF7, TGFBRAP1, KICS2

Column: pcbi.1010761.s009.xlsx-Endo_GEMs-V1251
Genes (23): CRY1, MIS18BP1, ARHGAP17, LEF1, GAPVD1, PAQR7, RAB2B, SOS2, OPN3, GPANK1, ZNF324, ATF7IP, TRMO, PKHD1L1, CYB561D1, TRAPPC9, PDP2, ISG15, YTHDF1, STRN3, ENGASE, LMBRD2, SLC16A7

Column: pcbi.1010761.s009.xlsx-Endo_GEMs-V1252
Genes (26): PIGM, SLC35E1, UGDH, DYNLL2, KRT6A, TSC22D2, DYRK1A, AGTPBP1, AP1G1, SNRNP48, USP21, ARMC5, SEL1L3, FSD1, BEX4, SLC25A40, WDFY3, GEMIN7, EP300, MAPK14, MAST3, CHD8, MYSM1, IRF5, C6orf136, ZKSCAN1

Column: pcbi.1010761.s009.xlsx-Endo_GEMs-V1253
Genes (27): OAS3, XPO7, ZNF585A, ATG16L2, POLI, THBS1, COG5, BLTP1, ZNF761, GZMH, U2AF1L4, PRMT2IP, PHKG1, NAGA, LIMD1, FBXO9, ATG7, PPM1M, CEMIP, SLC33A1, PPP1R16B, RNF138, WDFY2, TRIB2, DUSP2, FBXL3, ZBTB25

Column: pcbi.1010761.s009.xlsx-Endo_GEMs-V1254
Genes (27): LTA, CDK5R1, EAF1, PCNX1, RALGAPA1, GBA2, S100A7, CYP27A1, SIPA1L1, MCF2L2, BROX, P4HA1, GTPBP1, MMP12, OXSR1, IRF2BP2, RELL2, KLHL21, TADA2B, SNX29, RBM27, PLAT, NOMO3, TRMT2B, PGAP3, OXNAD1, POLRMT

Column: pcbi.1010761.s009.xlsx-Endo_GEMs-V1255
Genes (25): STXBP3, UXS1, KRT8, MTG1, LDLRAP1, RELCH, HPS1, NBPF19, AGO4, JAG2, IGFBP5, SAP30, PLPP5, SNRNP48, ZBTB20, WDSUB1, ZC3H12A, TSLIG3C, ZMAT3, ZNF83, ARHGAP1, MED13, ASRGL1, DPP8, RBKS

Column: pcbi.1010761.s009.xlsx-Endo_GEMs-V1256
Genes (25): RIF1, CRTC2, THAP7, RANBP9, THADA, ZNF891, CRYZL1, KDM3A, CCDC57, AP5M1, TPM2, ATXN7L3B, GTF3C1, ZBTB35, CWC22, PMS1, KLC1, ARHGEF40, HEY1, CAPN7, AKAP8L, TMEM88, KDM1B, NLRP12, ZFP62

Column: pcbi.1010761.s009.xlsx-Endo_GEMs-V1257
Genes (29): ZNRF2, IER5, PLCG2, ZHX2, TAS2R14, PHKA2, ESCO1, ARSB, ZFC3H1, NEU3, SBF1, CHSY1, HEMK1, HOOK3, CD68, SPATA2L, ZNF74, ZSCAN18, NR1D2, SCN9A, ASF1A, BHLHE40, AMMECR1, ZNF830, TPK1, SPATA33, ZC3H4, ARHGEF11, TMEM60

Column: pcbi.1010761.s009.xlsx-Endo_GEMs-V1258
Genes (24): PPP1R3B, GATAD2A, C2orf68, LRRC15, ECE1, PHF21A, KLHL24, TUBGCP5, NOL4L, GLMN, PASK, SETD7, CAMKK2, METTL8, INTS3, RFX3, GADD45G, PPP3R1, PCMTD2, SAXO6, INPP5A, LUM, SNX30, MPRIP

Column: pcbi.1010761.s009.xlsx-Endo_GEMs-V1259
Genes (24): TRIM21, FAM167B, SLC38A7, GPS2, HAVCR2, TGM2, HERC6, SNX27, ERMAP, MCM7, FUT7, HELQ, NAGA, TDRD3, NACC2, SLX4, PANK3, SENP7, TARS3, ATG7, SEL1L, DYNLT2, PIGG, SETDB1

Column: pcbi.1010761.s009.xlsx-Endo_GEMs-V1260
Genes (27): LYSMD3, PATZ1, FES, FSAF1, LYPLAL1, APOE, AGO1, NLRP1, MAPDA, INAFM1, ZNF554, CSNK1G3, FKRP, NPTN, COLEC12, TP53INP1, IKBKB, AHCYL2, CHMP7, PRRC2B, CCDC30, SPNS2, CLSTN3, ZBTB22, ZNF234, ITPRIPL1, GPR65

Column: pcbi.1010761.s009.xlsx-Endo_GEMs-V1261
Genes (25): USP20, QSOX1, TSPYL2, NR4A1, APOBEC3G, AREG, PFN2, CPT1A, FEM1B, GGA2, AGA, CBX7, CREB3L2, RMND5A, ZFP14, LLGL2, DCTN4, MTREX, USF3, S100A4, KCTD21, PABIR3, ANKAR, ZKSCAN3, SMOX

Column: pcbi.1010761.s009.xlsx-Endo_GEMs-V1262
Genes (26): NEK5, PLCG1, C5orf22, B3GAT2, PCED1A, ZNF212, KLF9, KDM7A, EP400, TOB2, MSL1, SLC20A1, ASS1, MTUS1, ZNF680, INTS1, MTSS1, IRAK3, DLG1, LYPLAL1, MARK2, APCDD1, ITGAE, TCF20, RNF38, ZSWIM4

Column: pcbi.1010761.s009.xlsx-Endo_GEMs-V1263
Genes (25): ZNF277, CHD3, CKAP4, GPR146, DOT1L, FBXO21, ZNF765, EPCIP, PGBD4, LRFN1, NXPE3, PBXIP1, CCDC126, RP9, ZNF563, GATAD2B, DGLUCY, ADAMTS10, DHX37, ZBTB16, NCOA6, CDK11B, CCNT2, AFTPH, PLAUR

Column: pcbi.1010761.s009.xlsx-Endo_GEMs-V1264
Genes (25): NIBAN1, SIN3A, SMG7, CBX7, DUS2, NBPF12, STARD4, ABR, VSIG1, PNPLA6, PRKX, IFI44, MEX3C, ALDH1A1, ACP5, BLVRB, IRS2, FBLN7, SPI1, SELENON, RPL3, CCDC88A, NPEPL1, PIK3CB, AGK

Column: pcbi.1010761.s009.xlsx-Endo_GEMs-V1265
Genes (25): NR2C1, GEMIN7, TMEM167B, ZNF669, GPR146, NUP58, PPP1R3E, USP19, KMT5C, INAFM1, TRIM11, TRIOBP, SGTB, RNF111, ATP2B1, CRTC3, UBOX5, PHAF1, SLC38A10, OSGEPL1, CDK1, TMED8, IL6R, PEX26, ZNF16

Column: pcbi.1010761.s009.xlsx-Endo_GEMs-V1266
Genes (26): MED23, STAG1, CDADC1, NBN, LAT2, TP53INP1, C19orf47, MAST4, TMUB2, ZNF786, RARRES1, CWF19L2, GABBR1, UBA1, C1orf174, ATG16L2, ACACB, POU5F2, SEC16A, NPTN, NAB1, PDE9A, ARK2N, PHF21A, NR2C2, ACSL4

Column: pcbi.1010761.s009.xlsx-Endo_GEMs-V1267
Genes (26): PHC3, RNF14, ZNF891, NUFIP2, DUSP28, NUP214, ARMCX3, OTULINL, ABCA5, ATF1, BLTP3A, OCEL1, ARHGEF37, SLC11A1, FANCA, CTSO, HSD17B7, ATF2, PEX39, TTC21B, SFRP1, ZNF318, SGSH, POLM, ATMIN, MTERF1

Column: pcbi.1010761.s009.xlsx-Endo_GEMs-V1268
Genes (22): ZNF222, IPCEF1, CCL21, INAFM1, GAS1, CXXC5, TMCC1, ZNF107, PLXDC2, TBL1X, APBA2, CCL5, SLC60A2, LTF, ARSB, MLYCD, RAB5B, CCNY, ZNF224, ASGR1, ATP2B1, ZNF830

Column: pcbi.1010761.s009.xlsx-Endo_GEMs-V1269
Genes (26): ALKBH6, TXNRD1, EXTL3, ARHGAP24, TMLHE, DGKA, RBM22, KLK1, MAP7D3, SYNE1, NAB1, UVRAG, XPO7, ADGRG3, YTHDC2, STX16, KIF1B, SULT1B1, CCL13, DENND6A, CABIN1, CRTC3, ZNF740, ARID1B, XPO4, ZNF136

Column: pcbi.1010761.s009.xlsx-Endo_GEMs-V1270
Genes (25): DCP1B, WDR48, PRR14, ATOSB, DENND2C, ADAMTS6, CTSC, SUPV3L1, GMCL1, EXOC4, CD302, SLC9A8, DGLUCY, ABLIM1, FCGR2A, DOCK2, PARP12, ZNF680, ZNF512, THY1, HEATR5B, IST1, EMCN, RB1, MAN1A1

Column: pcbi.1010761.s009.xlsx-Endo_GEMs-V1271
Genes (26): E2F3, REC8, PRKACB, RARRES2, INPP5B, SLC30A7, C12orf75, SLC7A6OS, SPIDR, NLRX1, OTUD7A, ZNRF1, MSL2, TCEAL9, TRRAP, LTC4S, RPP21, PIAS3, SMAD3, WAPL, TAF8, KLHL9, FBXO31, VPS13B, LARP4B, ANPEP

Column: pcbi.1010761.s009.xlsx-Endo_GEMs-V1272
Genes (25): FAABTP, SH3YL1, CCDC7, TMEM106B, TSPYL2, FRYL, TXNIP, RIC1, H3-5, ZBTB24, UBAP1L, BCL2, WRN, OCEL1, RRP12, TRAPPC9, SMG7, PILRA, STRIP1, STYX, ZNF628, ZNF525, RNGTT, RYBP, SRGAP2B

Column: pcbi.1010761.s009.xlsx-Endo_GEMs-V1273
Genes (24): ZNF671, HEXIM1, ARIH2, RAB27A, DCAF16, MED23, PITPNM2, SMYD4, DDX10, KLHDC4, KCNN4, SPATA13, CAPN3, NCBP3, ESYT2, LTC4S, TBC1D25, LGALS8, DHX37, ZNF181, BAG5, TCF7L2, GPD2, PRRC2B

Column: pcbi.1010761.s009.xlsx-Endo_GEMs-V1274
Genes (26): ZNF76, NBPF3, CCDC80, ROBO4, STAB1, FKBP4, ATXN7L3B, RMND5A, RPAP1, JAK2, EIF5AL1, MMEL1, OTUD5, SENP7, STX11, ZNF432, ZNF277, SPON1, RUNDC1, ASCC3, ADAM19, ADGRF5, H2BC5, DHX58, INPP5A, METTL8

Column: pcbi.1010761.s009.xlsx-Endo_GEMs-V1275
Genes (26): HAVCR2, CCDC80, IFFO1, GAS6, CRYAB, EMP1, MID1IP1, SBSN, SERTAD2, DCTN4, DYNLL2, CA13, ARHGEF9, RDH10, SRRT, ZSCAN18, ENO3, THUMPD1, GOLM2, IL7R, BRCC3, MLLT10, ZNF143, ARRDC3, RALGAPA2, MIA2

Column: pcbi.1010761.s009.xlsx-Endo_GEMs-V1276
Genes (25): UTY, SNCA, RAD1, ENC1, RNFT1, TAPBPL, ZNF440, CYP27A1, SLC25A45, ZNF546, ULK4, PPOX, ZBTB18, FHIP2A, GAS6, MED14, MON2, CCDC184, IFITM1, ATG9A, MRE11, TUBGCP5, CHKB, SORT1, DYRK2

Column: pcbi.1010761.s009.xlsx-Endo_GEMs-V1277
Genes (28): EIF4E3, ANGEL2, USP53, CMKLR1, SLC35A3, FAABTP, PTPRN2, USF1, EBI3, CDK5RAP1, ADRB2, MED16, PPOX, NCOA3, PTTG1, SLC30A4, KANSL2, ADAM28, TTF1, VPS53, SPEN, SCRN2, SDE2, KAT6B, EXOC1, SKI, FRMD8, PTGR3

Column: pcbi.1010761.s009.xlsx-Endo_GEMs-V1278
Genes (25): THAP5, ZNF595, KANSL3, RNF19B, DYNC2I1, SC5D, CNKSR3, LRIG1, SLC35E3, GNG8, TBCCD1, FCGR2B, GABPA, ZNF830, SLFN11, ARHGAP26, SCAI, NPLOC4, TWIST2, CHMP6, SERTAD2, ZNF708, CEP120, PDE4D, GNLY

Column: pcbi.1010761.s009.xlsx-Endo_GEMs-V1279
Genes (26): RRP12, GEMIN7, WDTC1, NFATC2, TBXAS1, ZNF814, ADAMTS1, SGSM2, ATF3, ZNF385D, KIAA1328, H4C3, SEL1L, ZNF786, TUBGCP6, MFGE8, RPS6KC1, GSAP, SLC51A, MMEL1, SEPSECS, ABCA1, GZF1, TANGO2, TOB2, ZNF577

Column: pcbi.1010761.s009.xlsx-Endo_GEMs-V1280
Genes (26): NEK4, HPSE, CXXC1, ANKRD28, TAOK1, SCO2, FMNL3, DDX60L, KANSL1, ZNF506, POLR2M, SGSM2, STX17, PABPC3, ACAA2, NR5A2, SRRT, TSC22D2, ATG9A, TIAM1, TMEM229B, KRT14, INTS8, TCEANC2, ELMOD3, WWP2

Column: pcbi.1010761.s009.xlsx-Endo_GEMs-V1281
Genes (28): MZB1, PPP1R10, USF1, NUP107, DMXL1, YTHDF1, FBXO32, KLHDC4, CLASRP, TYROBP, MBTD1, CCND2, YBEY, STXBP4, RPRD2, IPCEF1, SUCO, RCHY1, INPP5A, EFR3A, SCAF4, JOSD1, TRAPPC9, LIPT1, SMG7, HEATR5B, TNFRSF10D, MALT1

Column: pcbi.1010761.s009.xlsx-Endo_GEMs-V1282
Genes (25): TPP2, SLC49A3, COG2, NTS, TMEM80, CBFA2T2, ARMCX3, PIK3C2B, SAMD4A, RAF1, TCIM, IGFBP4, CEP120, BORCS6, ZNF277, WDR73, GCNT1, ATE1, ELL2, CLMN, EP400, TRMO, SUPT6H, MRI1, PUS10

Column: pcbi.1010761.s009.xlsx-Endo_GEMs-V1283
Genes (26): EPM2AIP1, DDIT3, PI4KA, LTF, ESAM, MINDY2, TUBD1, SGSM1, PLPPR2, SLCO3A1, SNX29, XRN1, FGR, ATP10D, TANGO2, SNCG, IDE, TNFSF12, FHIP2A, PARP4, NDST2, GNAQ, GATAD1, CSF3, SLC16A7, FBXO28

Column: pcbi.1010761.s009.xlsx-Endo_GEMs-V1284
Genes (26): NOL9, MPHOSPH9, BEX5, SPATA2L, MRPL53, YPEL1, CYB561D2, TRIM21, SLC23A2, ZNF254, TFPI2, EDNRB, CCP110, SPINT2, C5orf22, FHOD1, KLHL27, KMT2D, RBM12, TTN, APCDD1, ING3, ITGAE, LINS1, WASHC4, SYT15

Column: pcbi.1010761.s009.xlsx-Endo_GEMs-V1285
Genes (25): LPAR6, WDR73, CCNK, SCLT1, SNAPC1, MEGF9, VIM, LRIG2, UBE2G2, MRC1, ZBTB38, LIPT2, CD200, ZNF684, ANKRD17, ZFAND4, MOSPD2, LOXL2, CYP27A1, RAP2C, SNAPC4, EXD3, SLC38A9, ATG7, TSC22D2

Column: pcbi.1010761.s009.xlsx-Endo_GEMs-V1286
Genes (27): PUS10, FBXO11, LTBP4, VCPKMT, LRRC27, ZNF227, TTN, CHM, AMMECR1, MXRA8, PHF6, AP4E1, TMEM229B, ZNF75A, GKAP1, SGTB, UBE4B, TAF13, NUDT16, CCL20, RNF111, AKAP5, ARHGEF7, BRICD5, CEACAM1, MAN2A1, AP5B1

Column: pcbi.1010761.s009.xlsx-Endo_GEMs-V1287
Genes (26): SP3, DYNC2I1, AP1AR, CRTC2, GTF2IRD2, TXNRD1, ZSWIM1, SPMIP4, CAMK1D, NRIP1, SLFN12, ZEB1, PIF1, SLC49A3, KLF12, VPS13B, RDH5, EMB, MTMR10, YTHDF1, MX2, CXCL10, ZNF830, UVSSA, RBM12B, MON1B

Column: pcbi.1010761.s009.xlsx-Endo_GEMs-V1288
Genes (27): TNRC18, NADK, IL1RN, ZNF91, ASXL2, GPR84, KDM5C, SSH1, PHF12, PAQR3, KAT8, PTER, C11orf71, UTY, SPEN, SENP1, ZNHIT6, CD247, TASOR, USF3, GNL3L, CEMIP2, FBF1, TRIM39, COG5, ARHGAP1, LPCAT1

Column: pcbi.1010761.s009.xlsx-Endo_GEMs-V1289
Genes (28): TMEM164, JMY, AMPD2, GPAT3, MLYCD, ATF7IP2, RPRD2, PDE4D, GAPVD1, QTMAN, GLCCI1, GPATCH1, EP400, HSF4, AVL9, GOLGA8B, URGCP, BAG5, STYX, CMIP, IDO1, KIF1B, NIPAL3, WDR6, TMTC1, IDNK, H2AC6, UBE2V1

Column: pcbi.1010761.s009.xlsx-Endo_GEMs-V1290
Genes (28): SLF2, SMIM8, GALC, ZFAT, ITPRID2, SETX, CEP120, RSAD2, BLOC1S6, CBX4, NABP1, MDC1, DDX39B, PSME4, ZNF160, GMEB1, RBP5, AK9, FCF1, UXS1, GLIPR2, MON2, RFNG, CSKMT, CPSF7, KRT14, TOX2, VPS13B

Column: pcbi.1010761.s009.xlsx-Endo_GEMs-V1291
Genes (27): TRAFD1, NTHL1, ATR, ARL5B, PUS10, ID4, COL15A1, XRN1, KIAA0825, ATG14, ACAD8, SBNO2, MAP3K7CL, F8, ERRFI1, C12orf76, OAF, CHERP, ITPRID2, FCRLB, TNFSF13B, AP5Z1, CXCL1, SKIC3, CHD8, CPSF2, FAM117A

Column: pcbi.1010761.s009.xlsx-Endo_GEMs-V1292
Genes (29): BRAF, POLK, GALNT10, COL3A1, PABIR2, ACRBP, CDC20, BCDIN3D, TUT7, OTOA, SLC25A24, TMEM161B, ZNF502, PDK4, HSPH1, VMAC, ZNF568, CDK6, ZNF692, RELT, JUNB, KIAA2013, PHKA2, RAB24, VEGFA, CDK19, LRRC8C, RFWD3, FBXO31

Column: pcbi.1010761.s009.xlsx-Endo_GEMs-V1293
Genes (28): GATAD2B, RIC1, SMG5, KIF21A, TRIM8, ZNF385A, NCOR2, CXXC5, APAF1, PPM1M, CD74, ZNF181, CNOT11, POLG, GIMAP7, CRTC3, SLC23A2, SLC33A1, ASCC3, GSE1, ACSL4, SORBS2, WDR48, PSMA6, SMPD3, CUL3, FBXO48, ZNF510

Column: pcbi.1010761.s009.xlsx-Endo_GEMs-V1294
Genes (26): KAT2B, HMGCS1, FAM8A1, H3-5, TRIOBP, ATXN7, ZNF577, STXBP5, RBSN, ANKS3, COG8, TUT7, TBC1D25, ARHGAP12, ZBED6, NUP50, TMEM106B, BAZ2B, NEK7, YY2, RAD9A, RCOR3, PATL1, ZNF107, ANGPTL2, ZYG11B

Column: pcbi.1010761.s009.xlsx-Endo_GEMs-V1295
Genes (24): SHLD1, EMSY, SLC2A6, STK11, LRCH3, PELI2, CALML5, SH3BGRL2, GATAD2B, GCC1, FBN1, SNX27, RALGPS2, MTHFR, VIRMA, PER1, SEMA6A, ZBTB49, RNGTT, ZNF426, RBM10, STIM2, SNIP1, CITED2

Column: pcbi.1010761.s009.xlsx-Endo_GEMs-V1296
Genes (25): CMC1, THAP1, NPC1, NOL9, PPP1R15B, CUL3, KLHL8, SLC9A8, HCAR2, RNF168, DUSP2, TASOR2, CYRIA, MBOAT7, TAS2R14, SOS2, ZNF331, CNKSR3, ETNK1, NSUN3, SRGAP2, TNFAIP3, SYNC, CHUK, TNFRSF25

Column: pcbi.1010761.s009.xlsx-Endo_GEMs-V1297
Genes (25): AGK, ARL14EP, ZNF587B, TRIM35, TLK1, UQCC5, LRRC14, MTM1, MX2, HIF1AN, NR4A2, PRPF39, ATG13, DCAF15, FCGR3A, PPP1R35, ZNRF1, TNFRSF4, VIRMA, SH2B1, ATM, FHIT, DNAJC13, DHFR2, ATG2A

Column: pcbi.1010761.s009.xlsx-Endo_GEMs-V1298
Genes (27): FAAP100, CTSV, PER1, GTPBP1, PLAGL1, AIF1, SLF2, DMKN, AKR1C1, EXOC6, WDR82, NXF1, CLOCK, ITGA6, TRMT10C, ZNF514, JOSD1, CDKAL1, TP53INP2, CD96, MFAP4, EEIG2, ZNF880, GALNT11, KBTBD2, PIK3R1, TYMS
